Paper: PMC8555286
Source: Rummagene, which extracts columns of genes from supplementary tables. Genes are given as human symbols even where the study used another organism, and not in the table's order.

Column: 12866_2021_Article_2361.nxml--Targets
Caption: network data were input into Cytoscape for visualisation (Fig. 4) and topology analysis (Table **2**)  Topological analysis of PPI network (top 20 sorted by degree)TNFCASP3JUNNR3C1HSP90αA1ESR1PTGS2CYP19A1ARSLC6A4CHRM1PGRCASP8CHRM2CASP9NOS2ADORA1ADRA1BADRB2NCOA2
Genes (19): CASP9, CHRM1, PTGS2, ADRA1B, CASP3, CHRM2, SLC6A4, PGR, ADORA1, NOS2, CASP8, NR3C1, JUN, NCOA2, ESR1, TNF, AR, ADRB2, CYP19A1
